Paper: PMC4399548
Gene lists read by software from the paper's tables and supplementary files (Rummagene). Names were converted to human gene symbols, whatever the organism studied; row order is not kept.

Column: ott-8-745.nxml--ID
Caption: the hub genes or proteins in the networks with connectivity degree >10 were identified (**Table 3**)  The hub proteins in the upregulated and downregulated protein–protein interaction network (top 20 in each)CALD1CAV1RETACTA2RUNX1T1ATP5ORAC1COX4I1C14orf2COX7C
Genes (10): ATP5PB ATP5PF CREBBP CYP2B6 DCN DHX15 ESR1 FN1 FOS PPP1CC

Column: ott-8-745.nxml--ID_1
Genes (10): ATP5MG CD44 COL14A1 GAPDH GSK3B HDAC1 IGF1 MAPK1 MGP UQCR11

Column: ott-8-745.nxml--ID_2
Genes (10): ATF3 ATP5MC3 DES EGR1 HINT1 MYH11 PPARA SOD2 TAGLN UQCRH

Column: ott-8-745.nxml--ID_3
Genes (10): ACTA2 ATP5MJ ATP5PO CALD1 CAV1 COX4I1 COX7C RAC1 RET RUNX1T1
